Paper: PMC3240668
Source: Rummagene, which extracts columns of genes from supplementary tables. Genes are given as human symbols even where the study used another organism, and not in the table's order.

Column: 1471-2105-12-80-S1.XLS-Sheet1-Gene_symbol
Caption: Figure **1**  Additional file 1Axolotl proteomics data with its respective human orthologs, gene symbol and fold changes at 1, 4, and 7 dpa. FC_1 D refers to the fold change at 1 dpa with respect to control. FC_4 D and FC_7 D can be similarly interpreted. A negative value implies downregulation with respect to control and a positive fold change value implies upregulation  Click here for file
Genes (295): FN1, ABTB1, RPL15, TTF2, ALDOA, ALDOC, SLC25A4, COL12A1, WNT8A, NEUROD2, MME, DSP, MYH7, CLTC, RPS6, MYBPC3, TINAG, SLC25A24, IRS4, BIRC6, RACK1, ENO3, TPI1, ANXA13, FBL, OR4D10, B3GNT5, COL13A1, TUBB, H3C1, PRDX1, SRRM1, KRT75, AK5, ABCB10, APC, GSTP1, SRL, RPL7L1, MVP, ACACB, ANXA4, EIF4A1, H2AX, SREK1, WDR36, ITSN2, CKAP5, DYNLL1, SNRPE, PXDN, SCARF2, OBSCN, MYH1, SRSF1, FKBP10, MARK4, PVALB, FHDC1, RPS19, USP3, LSM4, FGB, RPL4, MYH3, SULT1A3, FUS, ACTR2, PDIA3, MYL5, COL4A4, NDEL1, KRT12, TBCK, TPM3, DHRS4, TUBB3, MYL10, P4HB, SLC25A13, DNAH3, EEF1A2, CACNA2D3, SORBS1, BHMT, CA3, GDI2, AHCTF1, SNRPD3, IL7R, ATP2A3, ASPH, CS, PAPPA2, SART1, VPS26C, PDIA6, HSPB1, CCDC88C, FBN2, EXOC7, PDLIM1, CDH5, PGM1, IRF6, RPS20, ETF1, MYO1E, SOX6, TOR1A, NR2C2, CACNA1A, CROCC, TYK2, EPHA7, ALPK2, KPNA2, ISYNA1, VDAC1, MNT, DAGLB, MATN2, NPC2, FUBP1, MACROH2A2, PSMC4, RPS28, OAS2, RPL30, MSN, PYGM, MYL1, TARDBP, KHSRP, AK2, ACTN1, MYH9, TLR6, HNRNPF, PGAM4, ECHS1, NAV1, NEB, NME1, H2AZ1, ACTN4, HSP90AB1, FGG, MYOF, EHD4, MYH2, AKT1S1, GLUD1, PABPC1, RPLP0, ZNF592, HNRNPAB, ANKRD26, PPP2CB, SNU13, CYP2C8, SSR1, CCT2, TAF4, SRSF3, EVI5, DES, TRIM24, ST3GAL5, CWC15, ARL1, HACE1, MYH4, ZNF326, VWA5A, SYNE2, ACTG1, LTBP4, H2BC11, H2AC19, H2AC21, HSP90AA1, SGMS1, TARS3, ANXA2, KRT24, DDX46, TRIM29, ATP5F1B, PALM2AKAP2, TNNC2, TMPRSS9, MYH7B, TUBA1B, HSPB3, UBA1, ENO1, KRT19, OR2AT4, CAMK2D, COL5A2, ALDH6A1, DYNC1LI2, AOX1, NEK11, YWHAE, SERBP1, ATP11A, CPNE3, RPL31, KRT5, TNN, HSP90B1, PGK2, PLS3, EIF4B, PNPLA5, TBC1D17, PCMT1, INVS, ACTA2, HNRNPL, MAST3, LIN28A, NET1, MICB, RBMX, H4C15, PSMD7, TUBA4A, FASTKD5, KLF6, H2BC18, PSMB8, MYL4, CNTNAP4, ILF3, OLA1, NOS1, EPPK1, COL1A1, RAB6B, MTA1, MYL11, HNRNPU, EEF2, ZPR1, PCLO, CASQ1, TPM2, FLNB, TNNT3, COL2A1, GOLGA1, TTN, PTK6, RHOU, TPM1, POSTN, ZNF777, ZNF644, MATN4, NAP1L1, RPL22, NFATC4, RPL12, PDCD6IP, ACTBL2, ANXA1, PMFBP1, SND1, MYO9A, RAN, MATR3, H3C7, KRT13, HR, ZNF559, COX5A, RPL23, PPP1CC, MYO1C, FSHR, MYL2, TRAP1, HNRNPH3, KDM3B, YWHAZ, HNRNPH2, DIXDC1, MYO5A, SYDE2, E4F1, MCM3, DCN

Column: 1471-2105-12-80-S3.XLS-Sheet1-TFs
Caption: list, a p-value to describe their significance, and the enriched GO processes [Additional file **3**]  Additional file 3The five most highly connected TFs for each up and downregulated group of proteins. The table shows the GO processes, root nodes (the number of target proteins) and an overall p-value for each TF in the up or downregulated group. The numbers in parenthesis in the third column indicate the percentage of target proteins and a p-value for that particular GO term with respect to the target proteins of a given TF. The TFs are arranged in decreasing order of significance (higher p-value) within each group  Click here for file
Genes (5): HIF1A, SP1, MYC, MYOD1, GATA1
